Source: Rummagene, which extracts columns of genes from supplementary tables. Genes are given as human symbols even where the study used another organism, and not in the table's order.

Genes (5): C3 C4A C5 C7 C6
Column: polymers-14-01707.nxml--Structure
Caption: the ethylenic carbons accounted for the low composition of IA in the synthetized copolymers (**Table 2**)  13C-NMR spectral data of copolymerization of IA and DAAC2, C2′C3C4C5C6C7

Paper: PMC9100172
